Paper: PMC9453838
Gene lists read by software from the paper's tables and supplementary files (Rummagene). Names were converted to human gene symbols, whatever the organism studied; row order is not kept.

Column: svn-2021-001224.nxml--Gene_name
Caption: a stroke with controls. First, we obtained the top 20 DEGs of NK cells (**table 2**)  Differentially expressed genes in natural killer cell clusterGIMAP7CX3CR1H3F3BEIF3HRPL7BTG1CD74HLA.DRB1CD69NFKBIATSC22D3CD3DTNFAIP3DUSP1LTBZFP36IL7RDUSP2CXCR4
Genes (18): BTG1 CD3D CD69 CD74 CX3CR1 CXCR4 DUSP1 DUSP2 EIF3H GIMAP7 H3-3B IL7R LTB NFKBIA RPL7 TNFAIP3 TSC22D3 ZFP36
